Paper: PMC7306440
Source: Rummagene, which extracts columns of genes from supplementary tables. Genes are given as human symbols even where the study used another organism, and not in the table's order.

Column: v1.xml-Table_1-Symbol
Genes (16): DEPTOR, HIF1A, HIF3A, HSD11B2, IGF2, IGF2R, IL1B, IL6, NR3C1, NR3C2, OGT, SLC2A1, SLC2A3, SLC2A4, SLC38A1, SLC38A2
